Paper: PMC5894355
Gene lists read by software from the paper's tables and supplementary files (Rummagene). Names were converted to human gene symbols, whatever the organism studied; row order is not kept.

Column: v1.xml-Table_1-Chemokines
Genes (16): CCL1, CCL16, CCL17, CCL19, CCL2, CCL20, CCL21, CCL22, CCL27, CCL28, CCL3, CCL4, CCL5, CCL7, CCR10, CCR5

Column: v1.xml-Table_1-Othername_s
Genes (14): CCL1, CCL16, CCL17, CCL19, CCL2, CCL20, CCL21, CCL27, CCL28, CCL5, CCL7, CCR2, CCR5, CCR8

Column: v1.xml-Table_1-Receptor
Genes (9): CCR1, CCR10, CCR2, CCR3, CCR4, CCR5, CCR6, CCR7, CCR8

Column: v1.xml-Table_2-Chemokines
Genes (14): CCL1, CCL16, CCL17, CCL19, CCL2, CCL20, CCL21, CCL22, CCL27, CCL28, CCL3, CCL4, CCL5, CCL7
